Paper: PMC11642131
Source: Rummagene, which extracts columns of genes from supplementary tables. Genes are given as human symbols even where the study used another organism, and not in the table's order.

Column: materials-17-05701.nxml-Table_4-Group; materials-17-05701.nxml-Table_5-Group
Genes (8): CLIC1, GPANK1, SCN8A, C6orf47, BAG6, SCN10A, SCN11A, PRB3
